Paper: PMC10953438
Source: Rummagene, which extracts columns of genes from supplementary tables. Genes are given as human symbols even where the study used another organism, and not in the table's order.

Column: ANIE-62-0-s001.pdf-24-Atom_3
Genes (15): C12orf57, POLR3G, POLR3H, TBL1XR1, NUCLEOLIN, CKLF, C5, CD82, C9, BBS9, C2, C3, C6, SUPT20H, MIEN1

Column: ANIE-62-0-s001.pdf-24-Atom_4
Genes (17): C9, C5, CKLF, C12orf57, C2, MIEN1, PLAC8, C4A, NUCLEOLIN, BBS9, C6, C3, SUPT20H, POLR3F, POLR3H, POLR3G, CD82

Column: ANIE-62-0-s001.pdf-28-Atom_1
Genes (9): CKLF, SUPT20H, BBS9, C9, C2, NUCLEOLIN, POLR3H, POLR3F, C4A

Column: ANIE-62-0-s001.pdf-28-Atom_2
Genes (11): MIEN1, C7, TBL1XR1, POLR3H, C12orf57, PLAC8, CD82, POLR3G, NUCLEOLIN, C3, C5

Column: ANIE-62-0-s001.pdf-28-Atom_3
Genes (11): NUCLEOLIN, TBL1XR1, SUPT20H, C6, CKLF, POLR3F, C4A, C9, C2, POLR3H, BBS9

Column: ANIE-62-0-s001.pdf-34-Atom
Genes (10): C2, C12orf57, SUPT20H, C7, PLAC8, C5, C9, C3, C4A, C6

Column: ANIE-62-0-s001.pdf-34-Atom_1
Genes (9): C3, C4A, BBS9, C5, C9, C6, C12orf57, C2, PLAC8

Column: ANIE-62-0-s001.pdf-34-Atom_2; ANIE-62-0-s001.pdf-49-Atom
Genes (12): C9, BBS9, PLAC8, C2, C7, C6, SUPT20H, TBL1XR1, C3, C12orf57, C4A, C5

Column: ANIE-62-0-s001.pdf-34-Atom_3
Genes (11): BBS9, SUPT20H, C6, C9, C2, C12orf57, C3, C7, C5, C4A, TBL1XR1

Column: ANIE-62-0-s001.pdf-40-Unnamed_1
Genes (15): POLR3H, C9, BBS9, C5, PLAC8, C2, CD82, SUPT20H, C6, CKLF, NUCLEOLIN, C12orf57, POLR3G, POLR3F, TBL1XR1

Column: ANIE-62-0-s001.pdf-41-Atom
Genes (14): BBS9, C9, C6, POLR3F, SUPT20H, MIEN1, C3, NUCLEOLIN, C2, PLAC8, C4A, POLR3G, C7, C5

Column: ANIE-62-0-s001.pdf-41-Atom_1
Genes (6): CKLF, MIEN1, POLR3G, POLR3H, POLR3F, CD82

Column: ANIE-62-0-s001.pdf-41-Atom_2
Genes (5): POLR3G, CKLF, MIEN1, POLR3F, CD82

Column: ANIE-62-0-s001.pdf-43-Atom_1; ANIE-62-0-s001.pdf-58-Atom_1
Genes (5): CD82, POLR3F, CKLF, NUCLEOLIN, POLR3G

Column: ANIE-62-0-s001.pdf-43-Atom_2; ANIE-62-0-s001.pdf-58-Atom_2
Genes (6): CD82, POLR3G, NUCLEOLIN, POLR3F, CKLF, MIEN1

Column: ANIE-62-0-s001.pdf-48-Atom
Genes (13): C5, BBS9, POLR3F, POLR3G, C12orf57, PLAC8, C4A, C9, C3, C6, C2, MIEN1, SUPT20H

Column: ANIE-62-0-s001.pdf-49-Atom_2
Genes (12): TBL1XR1, C6, C9, SUPT20H, C4A, PLAC8, BBS9, C7, C12orf57, NUCLEOLIN, C5, C3

Column: ANIE-62-0-s001.pdf-50-Atom_2
Genes (8): CKLF, POLR3G, TBL1XR1, CD82, MIEN1, NUCLEOLIN, POLR3F, POLR3H

Column: ANIE-62-0-s001.pdf-56-Atom
Genes (13): C9, POLR3F, POLR3G, C2, C5, C4A, PLAC8, C6, MIEN1, BBS9, SUPT20H, C3, C7

Column: ANIE-62-0-s001.pdf-57-Atom
Genes (13): SUPT20H, C12orf57, NUCLEOLIN, BBS9, C7, C5, C6, C3, C9, POLR3H, C4A, PLAC8, TBL1XR1

Column: ANIE-62-0-s001.pdf-63-Atom
Genes (13): MIEN1, SUPT20H, TBL1XR1, C2, POLR3G, C4A, C9, C7, PLAC8, BBS9, C6, C3, C5

Column: ANIE-62-0-s001.pdf-64-Atom
Genes (11): BBS9, C6, C7, TBL1XR1, PLAC8, C4A, C12orf57, C5, C3, SUPT20H, C9

Column: ANIE-62-0-s001.pdf-65-Atom_2
Genes (7): NUCLEOLIN, POLR3F, CKLF, MIEN1, POLR3H, POLR3G, CD82
